Paper: PMC8417822
Gene lists read by software from the paper's tables and supplementary files (Rummagene). Names were converted to human gene symbols, whatever the organism studied; row order is not kept.

Column: Data_Sheet_1.docx-0-Gene
Caption: that have been previously reported for the risk of AMD through manual literature review (**Supplementary Table 1**)  Click here for additional data file
Genes (20): ABCA1, ADAMTS9, APOE, B3GLCT, C3, CETP, CFH, CFI, COL10A1, COL4A3, FGD6, LIPC, NOTCH4, RAD51B, SLC16A8, SLC44A4, TGFBR1, TIMP3, TNFRSF10A, VEGFA
